Paper: PMC11831233 (part 1 of 20)
Gene lists read by software from the paper's tables and supplementary files (Rummagene). Names were converted to human gene symbols, whatever the organism studied; row order is not kept.

Column: NIHMS2052781-supplement-2.xlsx-22Rv1_1972_UP_in_CPSF1_sh-Unnamed_6
Genes (1932): EEFSEC, PTPRN2, ARRB1, PPME1, HARS2, KLHL7, ANGEL2, NBEAL2, TRIM66, CTNNB1, CBLN2, NDN, SH3KBP1, NOS3, SDCCAG8, ST3GAL4, ZNF467, TDRD9, COL11A2, ESYT2, FOXD4, NFIX, ZNF730, CIAO2A, UNKL, MAN1A1, NCOA4, VASH2, RAB3GAP2, ACO2, SENP5, AGAP5, SPIRE1, LOXL2, TUT7, CHKA, NPNT, FBXL5, TMEM132A, PIP4K2C, AKAP12, RSPO4, GCLM, DOT1L, TMEM116, FBRS, PRELID3A, NOL6, EXTL2, ZNF621, HEATR5B, DAP3, WDR97, TRERF1, XPNPEP3, RAF1, PPP4R3A, GPC2, PYCR3, PPP1R9B, HBEGF, CRY1, MVB12B, WNK2, ACER2, CASC3, SRSF12, ARHGEF26, LENG8, UBB, HLX, COLQ, CEP41, EPHA5, CNOT10, TAP1, ADD1, SETD1B, MAPK9, YES1, PPP4R2, ANP32A, KCNH5, ITGB1BP1, FBXO22, TMEM260, DBN1, SULT1A1, POLR2M, CCDC127, ARHGEF10, RXRA, UBE2V2, TBC1D16, KLF7, ACAD10, CWF19L2, USP32, LMF1, BRPF1, SH3PXD2A, RUMY2, TRA2B, KCTD1, TRIO, SELENOW, MYH15, PPP1R3F, TCTA, TP53BP2, SS18, TEF, LPIN3, WDR3, MTPN, SDE2, GPALPP1, SAMTOR, ATP1B3, DVL3, DTX4, HYAL3, SFMBT1, LRFN5, NMT1, ENC1, ZMYM1, RBSN, B3GALT6, EXOC8, UCP2, CYLD, B4GALNT3, LAPTM4B, ZC3H3, PYURF, UBE2J2, CHMP5, CCDC88C, DIPK2A, QRSL1, BIVM, H2BC12, DCP1A, SCRIB, MRM3, CYP4V2, SLC7A6, RETREG1, CDH6, EPS8L2, TSPAN14, NR2F1, USP49, OGDH, OXSM, MAP1B, EFNA5, FAM193B, HSPB6, JMJD6, RETREG2, ZNF667, PLXNA1, ORC5, CHCHD6, DCUN1D1, CHMP1B, ENOX2, ZCCHC14, ENY2, FAM133B, RND3, CDK5RAP1, PTRH1, NBPF9, LATS2, GPR153, TTC7B, SRR, SRP68, SMG9, EEPD1, PSMC1, ZSCAN22, HPCAL1, ADGRG1, KIF27, YY1AP1, PRDX1, SUFU, SF3A1, C6orf62, VGLL4, IP6K1, CDC14A, LCP1, IPO13, PITHD1, ZNF783, CTIF, MON1A, TMEM179, POLB, PGS1, SLC25A38, EPHA6, HRAS, MTSS1, SEMA6A, ACE, ETV3, SPTAN1, CDC42BPA, SEPTIN9, PRKDC, GPR75, TENM2, TFB2M, PRKAG1, TM2D2, GET4, SERPINE2, GRB10, PCDH19, PPP3CA, CDC42BPG, UBE2Q1, SNRK, ATP6AP1, GNAI1, VDAC3, RHOU, ZBTB7B, MIPEP, SRM, ANAPC7, ESRP1, SLC23A3, GAL, CACNA2D2, CCDC66, PSMD6, ZDHHC14, ZNF143, BSDC1, CCT6A, CMYA5, TNFRSF10B, MREG, DHX34, ADAR, CCDC50, PEX6, HS6ST1, ZNF519, ANTXR1, TP53I11, POP1, MAP4K2, HDAC7, YWHAG, PTPN14, SH3YL1, RMP64, MATR3, PLXNB3, NSG1, AIFM2, CRYBG3, FUNDC1, CDC42EP3, MME, CHRNB2, CNN3, MTA2, DNHD1, MICALL2, MSL2, NECTIN3, MEGF9, EPHA3, DOK3, TRMT10C, XPC, LY6G5C, ARTN, CYP2D6, FAM171A1, PON2, NBPF20, ID1, TAF13, USP4, WDR55, SHLD2, LPXN, AMN1, ADCY6, RBPMS2, AJM1, MAK16, TMEM150A, DCP2, FAM229A, FDX2, ADNP2, EPN3, NCAPD2, POLR2H, POLH, SUPT5H, EME2, ZHX1, APLP1, PDE9A, GNB1, CDC42SE1, MT1E, MRPS22, ZNF532, PLEKHH3, SLC6A11, TMEM86B, CAMK2N1, MT-ATP8, EIF2B5, PARP1, SYCE1L, CRAMP1, GNL2, FXYD3, DDX1, MBOAT2, CDH3, NBPF11, PGAM2, SEPTIN5, ZNF74, MIX23, MAGED2, BBC3, STON2, TCEA3, CNKSR1, SFPQ, TBC1D14, AK5, CNOT6, GABRA3, GCG, CGGBP1, ESS2, MEX3A, DOCK7, NTPCR, MID1, GRB14, RBBP6, ZNF738, ADM5, DKK1, ACOT4, UTP6, AMT, SDHC, UTP25, AP2M1, PPOX, CSPG5, PCCA, RPS6KC1, SPRY1, FASTKD5, CMIP, CDKN1A, ZNF197, MPHOSPH10, H2AC25, CFL1, THTPA, UNC119, PPT2, ZBTB8A, SLC20A2, CARS2, AGER, SYT7, DEGS1, TOR1AIP2, TMEM80, KLHL24, ZNF217, BPNT1, ANKS1B, PTPRS, POGK, MORN4, UBE3C, PLK2, KDM5C, IGFBP3, AP3B2, UBE2O, TIMMDC1, ZMYND10, NIFK, CNPY4, IGSF8, LPCAT1, FMOD, DGKQ, ATAT1, KIAA1549, KLHL31, TMEM63B, NDUFV2, PCNP, PRDM15, IK, SKI, ACAP3, C6orf52, AZI2, TMEM200B, SLC39A6, SF3B2, MYBPC1, SELENON, ATRIP, TNPO2, MMP16, LRWD1, ACTR8, TOM1L2, FSTL1, CXXC1, ABHD10, PDZRN3, CCSAP, PKP1, NDUFAF5, RHBDF1, MT1X, PNMA8A, SLC39A9, MAPKAPK3, STAT5B, YRDC, LCOR, NEDD4L, CAMSAP1, PRMT7, ANXA2, RAPGEF2, PRCC, SHLD3, PCSK6, CRISPLD2, MRPS25, PPP1R18, VAMP4, MAP6D1, LRCH3, LXN, COQ8A, TRHDE, SPATA18, GRHL2, ANKMY2, SNAI2, DSP, C19orf12, LNP1, DHX29, BID, COX6C, C5orf15, DZIP3, GTF2IRD1, PLXNB2, SIPA1L2, TLN2, ARFRP1, MYOF, CAMK2G, ECE2, EIF4EBP2, ARHGEF17, APLP2, RAB40B, CEP85L, STXBP5L, FBN1, EOGT, ZNF605, TDRP, DLGAP4, FYRD1, MON1B, GALNT10, TOMM70, FNBP1, GDI1, ZBED11, TMEM184A, CCDC78, GTF2H4, ZFTRAF1, ZNF117, NR3C1, ATG3, ELF5, ILF2, JADE2, SEC62, TMEM115, PLK3, HSBP1, FBXO42, ANK3, DYNLT3, SPSB2, SOX4, SELENOK, THNSL1, F2R, CSF1, RAB22A, RIMKLB, UBE2W, PNISR, LAMA3, THNSL2, ZNF253, TSGA10, DNAJB6, TRAF5, VWA7, SCARF2, WDR33, EFNB2, PURB, GNB1L, MRTO4, CIDEB, SCAMP5, GPRIN2, COMMD3, AMY2B, TOP3B, CYB561A3, MAFB, NALF2, RAP1GAP2, PAQR6, ZNF493, MTMR14, RBFOX2, FLAD1, PNN, VARS1, LRP12, PDE4B, NKX2-5, PARP8, PIK3CA, EXOC7, H2BC21, RNF40, FAM89A, COL6A1, MACIR, CRTC3, CNST, KIAA0513, ECHDC3, ACSL3, FBXO41, PWP2, KCTD13, LEAP2, BRD7, MCM3AP, NDC80, PLXNA3, MGAT5B, LIG4, GPD1L, ARV1, E2F4, PODXL2, TIMM21, GDF15, DDX56, CAPZB, PLTP, CPE, BAP1, MYO1D, ARHGAP1, LSG1, CRYZL1, VAPA, SEZ6L2, GOLGA8B, NUCLEOLIN, ZNF25, TRAPPC13, ACAA1, DUS1L, ABAT, SOCS6, PRDX6, ITSN1, MROH6, TRANK1, FXR1, HSPA4, DYRK1B, ATP6V0A1, FAM111A, TATDN2, IFFO2, KANK1, THAP2, CDK16, RPP30, NVL, RGS11, PHETA1, FBXW8, INTS3, RRP15, MAPRE3, ADGRL2, FBLN1, HPX, SESN2, GSTA4, TMEM167B, TMEM63A, ADGRL1, CHD3, RAPGEFL1, GFUS, PFDN2, SAP18, JMJD4, ZNF250, PXN, TMEM183A, DERL1, USP21, UBXN2A, HSPA12A, RTKN, CYP2U1, PHF2, NFASC, SYNM, TXNL1, CDV3, AHSA1, DPY19L2, MT1G, F11R, C3orf62, FLNB, CCDC71, KCNIP3, TRIM46, BAIAP2L1, ATF6B, IGF1R, MRPL35, DHX36, PRSS21, NBPF1, ATP8B2, KLF5, DCP1B, BRAP, ZNF274, DUSP4, NCOA5, CAPRIN2, UQCRC1, REG4, FECH, SEC14L2, RNF146, KAZALD1, WDR26, IFT122, NOL8, RHOB, PLA2G15, GCN1, ZFP62, SMARCD3, PSAP, E2F3, KDM1A, TAB1, EDA, IL6R, RCN2, APOLD1, FERMT3, HDDC2, UBAP2L, PRAME, KAT8, OTUD3, RCC2, CACFD1, QSER1, FYCO1, ZNF354C, PLEKHN1, GLYCTK, PSMD2, CES2, MAPK4, IQCE, ELOVL2, CCDC40, GSK3B, CATSPERB, ELP2, GLB1, DTX3, LCN12, RBPMS, MGLL, CAPN15, DPH3, DDN, NACC2, ROBO1, CES3, MARCKS, COX16, CLK2, CGN, PDCD4, DIRAS2, AEN, ZNF649, SDC1, CDKL3, ABCA1, EGR1, PRAC1, IER5, PCNX2, MBD4, RSAD2, UBE3B, SLC43A2, ZNF549, EPRS1, SLC25A13, TMEM108, ADIPOR1, AGR2, HERC5, PMFBP1, RTL6, HLTF, LFNG, SRGAP3, SMARCC1, LANCL2, ERN1, FCGBP, CEBPA, QRICH1, COL4A6, COG8, MOV10L1, TMT1B, ATN1, RHOD, SHISA4, ZNF594, RNF145, NAV1, RAB34, ZFC3H1, EGFR, EIF2S1, USF1, TAFA2, ARHGEF3, NETO2, ZNF862, ATP5F1B, PYGO2, ASCC3, PUF60, SPHK2, MTDH, GNB3, PGM2L1, SNX4, B4GALNT1, TUBB3, NUTM2D, CPT1B, ZC3H18, AFF2, KRT10, VPS53, DHFR2, SCNM1, SGMS1, FAM220A, ARL8B, ATXN2L, SMAD7, RBM6, CEP170, CD276, POLR2B, DGKA, SLC66A2, SETDB1, PRRT1, GALNT8, ZNF736, NAE1, RIOX2, STK3, PPP1R7, RALBP1, TGFB1, PHF20, ADAMTS7, TWSG1, EHBP1, ZNF79, SPAG17, RALGDS, NPLOC4, THUMPD3, PFKP, CCNJ, CHST11, GRAMD1C, PRKD2, MSL3, HEMK1, SSU72, WDR6, BARD1, TTL, MTCL1, SLC35D4, LTBP3, ABHD5, LENG9, ATXN7L3B, CD9, RBM17, SNAPC4, STRN3, RNF181, FAM120C, FLII, HSPB8, DOK4, TRIT1, C3orf70, RAB6B, GPER1, ITPKB, RBBP4, UMPS, ZNF425, ETV5, KPNA1, PACS1, ME2, ISCU, NEK9, XPR1, F8, SPOCK1, APBA2, H2AC11, ABCC5, THRB, ADARB1, GALNT2, SMU1, SLC25A29, GTF3C1, TMSB15A, CORO2A, ITFG1, ST7, IQSEC1, FRYL, JPT1, SMOC1, RIC8A, MT-ATP6, JMJD8, AUTS2, H2AC6, TEKTIP1, FLRT2, ARHGEF11, FZD6, SIN3B, SLC35A2, RYK, BAG3, TESMIN, CDKN1B, PPIE, PSMD3, SEC61A1, INTS8, TGS1, IFFO1, ZFP82, DCBLD2, TRIAP1, ADAM8, UNC5C, GOLGA3, GNAZ, SPINT1, HYAL2, MRAS, TCEA2, SCRT1, EML1, GRSF1, TMEFF2, TNFSF13, CMTM6, AOC3, CGREF1, ASPNAT, UBE2E1, CDK5R1, RCAN3, BDH1, ZNF821, SLC25A44, SPAST, SIK1, AMER1, ACTL6A, MISP, SHROOM1, PRTFDC1, TMEM81, PLEKHO1, RGS19, MICOS10, DNAJA1, CHST3, TUBB6, AOC2, PPP2R2C, HMGB3, VTA1, JUP, MAGI2, VIM, MT2A, FAM241B, DSE, TERF2IP, RSU1, PLPP2, CCDC117, NUTF2, PCDHB3, SLC30A1, VARS2, MDM4, PIAS1, TRMT1L, KIF22, ZNF229, ARMC2, NFYC, KDM5B, TATDN3, TACC1, TRIM24, SCAF4, SCPEP1, DNAJA4, PRAG1, EIF4G1, LRFN4, CCDC71L, GHR, NDUFB4, RTTN, ANO7, CTDP1, POM121C, FHDC1, AP1S1, MYL9, TBX3, IDUA, TFAP2A, PARP3, AFF4, RARB, NME6, SLC25A36, DEF6, SLC4A8, ZNF239, RUMY4, MYO5A, OTUB2, FDXR, PGAP3, SNCG, TMCC3, ATP6V1A, MTERF3, BTBD19, PFKFB2, KIF5A, ZNF606, C5orf63, SESN1, CBX1, TUSC2, CCT5, CYTH3, PDLIM2, SIPA1L3, RPA1, NIPA1, XXYLT1, PRDM2, NUDCD3, TLN1, YTHDC2, PTPRA, RAD54L2, RALA, MUC5AC, C3orf38, RNMT, ITGA7, CCDC51, ARIH2, DRAM1, SMS, RPP14, ZNF32, SETMAR, ATG16L1, DCAF1, POGZ, BAZ1A, CLUH, EMC10, PPP1R10, FAM110B, RNF7, RNASEH2C, TNC, OSGEP, SMARCAL1, DSEL, M6PR, RAB1B, EFNA1, LIMD2, RHOF, PRPF8, LRRC41, GLMN, MED12, PTK2, ZSCAN2, TFIP11, UPF3A, TRPV3, CTBP2, MLLT11, RPS27L, PCF11, USP11, PI4KB, STAC3, GPC6, RBIS, EDA2R, NDUFAF3, LAMC2, LUC7L3, TTC13, CFAP43, PPARD, GPAT4, REXO1, HLA-DQB2, CHRM3, ARNT2, IGSF9, CBLB, CYFIP2, TTI2, CDH24, TP53, RERE, MYL5, CHRM2, TRIM23, B4GALT5, RUMY1, MT-ND6, ABCB10, CLPB, RNF115, PASK, USP9Y, ZNF75A, TMOD4, IGF1, ATP6V0D1, BCR, SFMBT2, LOXL1, LETM1, ZNF721, FKBP7, TRPS1, IMMP2L, SENP2, RUBCN, DUS2, THAP3, ANK1, ST3GAL3, STK36, CDCA3, NHSL3, RAB3A, MDH2, SHROOM2, MAPKBP1, FN1, PRKX, HTRA1, CRIP1, SUPV3L1, ADAM11, ACAT1, FRAT1, BNIP2, COTL1, NDUFAF4, TBC1D1, NEK11, SLC2A4, NISCH, ZFX, TRAIP, RENBP, MDM2, DNAI4, LRP1, BTN3A1, SLC6A6, GNB4, EDC4, ULK1, WTIP, SRRM2, HERC4, FOXK1, RGS5, SLC38A2, SYT4, PTDSS1, RTN1, PBXIP1, MMP11, EPB41L1, EPHA2, TMEM109, EPHX1, ZNF566, MYBL1, SPRY4, RNF123, FLCN, HSPG2, DNAJC11, HTT, BANP, KCNAB2, FBXO28, LAMA5, SOX11, MIMS2, TYW1, DCAF6, PTCH1, THEM4, DHX9, TTLL3, TLK2, SMIM14, INPP5A, GREB1L, GOLGA2, UBE2N, YBEY, HAPSTR1, PRPS1, SNAP47, IFT140, CYP1A1, CDADC1, RB1CC1, TCF4, MARVELD1, NNMT, FERRY3, RFK, PIK3R1, MMP14, TEAD2, FNBP4, RXYLT1, BMS1, GSK3A, EDN2, RHOA, NUAK1, SNX17, OPLAH, PTCD1, SUPT20H, CCDC85B, FAM90A1, PCCB, EVL, AMDHD2, ARF1, MGAT3, QSOX1, ALDH4A1, TTC31, RAB12, ZNF844, SH3BP5L, AKAP8L, SASH1, PIK3C2B, SPTBN5, KCTD11, ALOX15B, PPM1G, BCAS3, ARHGAP17, TMEM64, NPEPL1, TMSB15B, LARS2, TRMT13, SPRTN, EID2B, LAT, ZNF442, SLMAP, RAP2B, KALRN, EVPL, LTB4R2, SSTR1, EXTL3, ARHGAP27, POM121, MIEF2, SRPK1, PLPBP, TP53I3, GJC1, UQCRB, POLRMT, FAF2, CRELD1, VDAC1, NOL9, NCS1, MYCBP, PTPN2, PABPC4, ALDH7A1, AQP1, WARS1, H2BC5, GPR85, ZNF558, EIF4G2, CSTF3, BAIAP3, ZNF195, SSH2, ZNF397, BRF2, RABEP2, ANKS6, PTPRE, TMSB4X, C1orf116, CREB5, PRKCA, TEX10, CSNK1G1, INTS15, MAN1B1, NRIP1, KLHL18, HUWE1, CFAP70, SANBR, AFMID, OCRL, ANGPTL3, SAT1, SPIDR, PTPN21, ZKSCAN5, TLCD5, RFX5, AFAP1, TARBP1, DHX30, ZNF362, GFOD2, CDCA8, OTX1, FNTA, TM7SF3, ZNF727, SUMO3, VPS25, FIP1L1, SEC31A, SUGP2, ZNF669, SRP14, YAF2, SIMC1, PPIF, CASP2, CREM, GPR35, GLMP, OSBPL5, STAT3, GPR27, MAPK8IP2, HERC3, DOCK4, PRR4, CNOT4, HMGA1, NOP2, SF3B4, IQCB1, NDUFS2, RAB10, FAM81A, TLE1, LRRC37A3, ERRFI1, IQCN, GNRH1, SLC4A7, NME4, MTERF4, FSD1L, RINL, PLXND1, SACK1H, SLTM, ZNF354A, RORB, IRAK2, MAGI1, CYB5R4, KCNC3, SLC25A42, TMEM47, AATF, DPF2, TMEM39A, TNS1, WDR46, MAF, FLT4, AHCTF1, MOCS2, KITLG, WWTR1, UBQLN4, GRTP1, SLC25A10, MYO1B, GOT2, PHLDA3, TCP1, MALT1, COL4A5, CPT2, RUVBL1, LAMP1, PARD6G, TRMT6, SOX12, KHDC4, ABR, PSD3, HAUS1, NUP210, FLNA, NUDT16, FOXD4L1, NUP42, ZDHHC7, HYAL1, ITGB5, SNAP23, MR1, OGFR, CRTC2, MSI1, XRCC6, PHLPP1, METTL9, CRY2, MECP2, ZNF737, HOXC13, RASSF3, TIMM22, H1-2, ADGRB1, EAF1, DRC8, LEPR, OTUD7B, ZMYM3, BUD23, DMTN, AMBRA1, SENP1, SLITRK3, GMIP, RPS6KA3, POMGNT1, RARS2, TNFRSF19, NUDT4, NR1D1, ST3GAL2, PIP5K1A, PTBP2, ADHFE1, ANKRD10, PRRX2, RPAP2, RRP9, GM2A, SYNGR1, ENAH, TTYH3, ZNF341, ZNF333, SLC35A4, SETD5, SEC24C, ABCC9, LIF, MAMDC4, NAP1L1, MICAL2, UBXN2B, ENGASE, HSP90AA1, NBPF14, MAP2K3, RSBN1, SDC3, PROM2, UBE2E3, SACK1F, MKKS, PCDH20, ADCY9, SORBS3, DBI, GRM8, HSP90AB1, GSTM2, TRMT112, ZNF596, POLR3E, LGALS4, TNFRSF21, B4GALT3, RCC1, MRPL47, FAM107B, ARHGAP39, DPP9, SMG5, GSDME, POMGNT2, KRCC1, RYBP, TAF5L, NOL10, CENPL, PNKP, ZNF654, SV2A, VWA2, WDR82, PHF14, DDB2, CMAS, GGPS1, KDM2A, SERPINI1, CCDC61, HYPK, C18orf54, LIMD1, CBFA2T2, IGFN1, GOLGA7, DENND5B, DAB2IP, NCAM2, TCAIM, UBA3, PDZD8, MEF2D, KMT2B, AK1, PTGFR, HEG1, POLR3C, GPR107, MED28, PLEC, PRDM10, NTMT1, ELMOD1, LAMB2, LTBP2, BASP1, LAG3, CTSD, FBXO10, SHROOM3, PANK2, FAM53B, CDK5, TIAM2, EPHA7, MYH3, TAGLN, CDK3, RNF138, ZNF3, SAFB, DNAJC25, NOVA1, PAK2, APBB1, NBN, ZNF148, APP, CHL1, DNAJB11, YWHAZ, ARHGAP44, TMEM131L, HAUS6, EFR3B, BCL9, MFAP2, KAZN, MIIP, SACS, SEC31B, KCND1, LGR4, DYNC1LI1, CRABP2, BCCIP, MC1R, DYRK4, FYTTD1, USP39, PDCD6IP, HIF1AN, NDUFAF8, NCK1, PRRC2A, LY6E, RUSC2, HADHB, LZTR1, PRRT3, ASAP1, NECTIN2, TTC21A, CNIH2, GALNT1, PCBP4, APOL2, GNG4, ALDH18A1, SACM1L, DERL3, LAD1, KANSL1L, FEM1C, CROT, MFHAS1, ANKRD52, UBE2G1, ZFP1, SHQ1, MBD1, B4GALNT4, BTNL9, RFX3, RPRD1A, CAPN7, AMOTL1, SNRPB2, ZNF528, NOTCH1, GBF1, BMP8B, ZDHHC3, AGBL3, SLC30A4, PHF7, TRIP11, UFSP1, NRBP1, GLCCI1, PI4KA, DIDO1, ZNF589, PYROXD2, ERV3-1, RAI14, MSN, HMGXB3, SLC16A14, ARPP19, KLK3, UGT2B11, RAB2A, GANAB, TOP2B, CSKMT, LY6G5B, CNNM4, QRICH2, TMEM98, B4GALT2, NINJ1, COL5A2, AP4B1, RHPN2, SELENOT, ASPH, MRPL42, SLC2A11, NAMPT, C2CD2, GLI4, MINAR1, DISP1, TADA3, RIPPLY3, AZIN1, SLC22A5, TRIM26, FAXC, NAPRT, BPGM, UQCC1, PTGR3, AHRR, TRIB1, MEAF6, PILRA, IQGAP3, EHD3, GNA12, DIAPH1, HNRNPDL, REEP2, BTG2, PRPF3, TEN1, MAP4K4, NETO1, ZNF623, ZNF707, RALYL, GOLGA8A, ZNF302, PEX19, SPAG5, UBE2I, TMEM79, ZXDC, PRPF6, VPS72, CEMIP, CD99, GTPBP10, VHL, PPFIBP1, BACE1, ZNF251, FAM13B, ADAT3, PTPN1, CELF6, C1orf35, TMA7, CLPX, NICN1, ATP6V1C1, ST3GAL1, TRIM16, THOC5, SLC33A1, NBPF15, MAP4, GPX1, WDR62, CFAP68, CYRIB, RASSF1, PAN3, LSM1, ERMAP, MBLAC1, MXD4, RNPC3, RPS19, ADPRHL1, SH3BGR, RBM15B, HAS3, TUB, EIF4A2, DYNLL1, JPH1, SLC41A1, FBXO44, HSPH1, EXOSC4, MARCKSL1, PARN, INKA2, ASB6, SH3PXD2B, KSR2, TAF1C, U2SURP, PABIR2, SUPT6H, DMTF1, MYL12A, MTG2, TCIM, PRPF4, SOCS2, BTG3, POLR2K, RAN, RAB14, WDR83OS, ACTA2, RAB30, LRIG1, SMARCE1, BAX, SH3BP4, RIDA, RIC8B, PHLDA1, MATN2, GALNT3, QDPR, RTCA, TOMM34, GATA2, DUSP16, KCNAB3, ZC3H14, YOD1, ELF3, ZNF281, GYS1, LRRC14, LPGAT1, GNL3, OGT, USP19, SETD2, EMP1, SUSD6, KLHDC8B, RUNDC3A, GTF2E1, GADD45A, CAMKV, SEC14L1, SRGAP2, MED27, CHD8, PPM1F, SPPL3, RRM2, SNN, ABCF2, DUSP23, ALAS1, LTV1, VMA12, ARHGAP29, STIM2, SUCLG2, ARPC4, SLC39A10, UNG, STEAP1, ALPK3, HMGB1, KIAA1328, TMEM128, HEY1, TMCC1, ING3, DYNC1H1, NDRG2, PPHLN1, DOCK3, RNF44, ZSCAN5A, LRRC27, RPAP1, GNPAT, HNRNPA3, EHD1, ZKSCAN2, R3HDM2, DCAF8, FEZ1, ZNF652, ZMIZ1, SFXN2, NCDN, CDH12, TCOF1, DYNLL2, CACNA1D, GSDMB, PNMA1, IP6K2, RNF207, PSMD11, SEPTIN3, MED15, SLC10A5, CARF, ASRGL1, SPINDOC, MYD88, MACF1, VIRMA, ARHGEF7, SMC1B, ZC3H12A, BCL2L1, ENTREP3, SELENBP1, MBTPS1, ADNP, ZGLP1, FOXM1, SLC26A1, MAMLD1, CORO1C, PRUNE1, CLDN15, BRK1, SKIC2, FRS2, COL7A1, PPP2R2A, NCBP2, ZFHX4, SCAP, ATP6V0E2, ENDOV, KLF13, NAB2
